Paper: PMC9896241 (part 1 of 4)
Gene lists read by software from the paper's tables and supplementary files (Rummagene). Names were converted to human gene symbols, whatever the organism studied; row order is not kept.

Column: bmjresp-2022-001391supp006.xls-MUG_mapped_to_MatrisomeDB-Ensembl_ID; bmjresp-2022-001391supp006.xls-MUG_mapped_to_MatrisomeDB-Gene_Symbol
Genes (111): ADAM12 ADAM23 ADAMTS16 ADAMTS5 ADAMTSL1 ANGPTL2 ANGPTL6 ASPN BMP7 C1QTNF1 C1QTNF2 CCL21 CCL5 CHRD CILP2 CLEC10A CLEC11A CLEC9A COCH COL10A1 COL14A1 COL15A1 COL1A2 COL24A1 COL26A1 COL3A1 COL8A2 COL9A2 COMP CRISPLD1 CTHRC1 CTSF CTSG CTSK CTSV CXCL12 CXCL14 ECM2 EGFL6 EGFLAM ELFN1 EMID1 F12 FBLN2 FBLN7 FGF1 FREM1 FST HABP2 HAPLN3 HMCN1 HPSE2 HTRA1 IGF1 IGFBP2 IGFBP4 IGFBP7 IL11 IL1RN IL7 ISM1 ITIH5 KCP LIF LOXL1 LOXL2 LOXL3 LOXL4 LTBP1 LTBP2 LTBP3 MATN2 MFAP2 MGP MMP10 MMP11 MMP16 MMP3 MMP7 NTN1 OGN P4HA3 PAMR1 PAPPA PLAU PLXDC1 PLXNA4 PODNL1 POSTN PRSS2 SBSPON SCUBE3 SERPINE2 SERPINF1 SFRP1 SFRP2 SFRP5 SULF1 SULF2 THBS2 THBS3 THBS4 THPO TNC TNFAIP6 TNN VWA7 VWCE WNT10A WNT10B WNT5B

Column: bmjresp-2022-001391supp004.xlsx-MUG-Ensembl_ID
Genes (933): A4GALT ABCB1 ABCD2 ABTB3 ACAN ACTA2 ACTG2 ADAM12 ADAM23 ADAM28 ADAMTS14 ADAMTS16 ADAMTS5 ADAMTSL1 ADCY3 ADCY5 ADCYAP1 ADD2 ADGRA2 ADGRB2 ADGRG5 ADGRL3 ADRA2A AFAP1L2 AIM2 ALDH1A3 ALDH1B1 ALKAL1 AMPD1 AMTN ANGPTL2 ANGPTL6 ANK2 ANKMY2 ANKRD53 ANO1 ANO4 ANO5 ANTXR1 ANXA8 AOPEP APLNR APLP1 APOBEC3B APOBEC3D APOBEC3G APOBEC3H AR ARHGAP15 ARHGAP22 ARHGEF25 ASB2 ASB5 ASIC1 ASPHD2 ASPN ATAT1 ATP1A2 ATP1B2 ATP8B4 AZIN2 B4GALNT4 BAAT BACE2 BBS9 BCAS1 BCHE BCL11A BCL11B BDKRB2 BEND5 BEND6 BHLHE22 BICC1 BIRC7 BMAL2 BMERB1 BMP4 BMP7 BNC2 BOC BRINP3 BRSK1 BTLA BTN2A2 C12orf75 C17orf107 C1QTNF1 C1QTNF2 C1QTNF6 C1orf54 C3orf70 CA11 CABYR CACNB3 CAMK1G CAP2 CAPN11 CAPN5 CAPN6 CARD11 CASQ1 CASQ2 CBLN4 CCDC136 CCDC184 CCDC28B CCDC3 CCL11 CCL13 CCL17 CCL19 CCL21 CCL22 CCL4L2 CCL5 CCND2 CCR7 CCR8 CD163L1 CD1A CD1B CD1E CD2 CD200 CD207 CD209 CD24 CD27 CD276 CD28 CD3D CD3E CD5 CD6 CD70 CD79A CD79B CD8A CD8B CD96 CDCA7 CDH2 CDH3 CDH6 CDKN2A CDKN2C CEP68 CERCAM CFH CH25H CHN1 CHODL CHRD CHSY1 CIB2 CIITA CILP2 CITED1 CKAP2 CLC CLDN1 CLDN16 CLDN2 CLEC10A CLEC11A CLEC4F CLEC9A CLMB CLU CMA1 CNN1 CNPY4 CNTN1 COCH COL10A1 COL14A1 COL15A1 COL17A1 COL1A2 COL22A1 COL24A1 COL26A1 COL3A1 COL4A6 COL8A2 COL9A2 COMP CORO2B COXFA4L3 CP CPA3 CPA6 CPE CPNE5 CPT1C CPXM1 CPXM2 CR2 CRABP1 CRABP2 CREM CRISPLD1 CROT CSGALNACT1 CST1 CST2 CST5 CTHRC1 CTLA4 CTNNB1 CTSF CTSG CTSK CTSV CXCL12 CXCL14 CXCL9 CXCR3 CXCR6 CXXC5 CYGB CYP24A1 CYP27C1 CYSLTR1 DACT3 DAPP1 DCLK1 DEF6 DENND2B DEPDC7 DERL3 DES DGKA DIO2 DIPK1A DIRAS1 DIRAS3 DLG2 DLGAP5 DLX5 DNAJB5 DNAJC12 DNAJC22 DNM1 DOK5 DPEP1 DPYSL3 DRD5 DSCAML1 DTX1 DUSP19 DUSP4 DZIP1 EBF2 EBF3 EBF4 ECEL1 ECM2 EDA2R EDARADD EFCAB11 EFNA5 EFNB3 EGFL6 EGFLAM EGR3 EID3 ELFN1 ELK3 ELOVL2 ELOVL4 EMID1 ENAH ENAM ENC1 ENOX1 ENPP2 ENTPD1 ENTPD2 EPHA3 EPHB3 EPSTI1 ESR1 ESR2 EXTL1 EYA2 F12 F2RL2 FAIM2 FAM131B FAM13C FAM162B FAM169A FAM171B FAM43B FAM81A FAP FASLG FBLIM1 FBLN2 FBLN7 FBXL22 FBXO32 FCER1A FCGR2B FCRL5 FCRLA FCRLB FDCSP FERMT1 FGF1 FHL2 FLNC FMO1 FNDC1 FNDC4 FNDC5 FOXC1 FOXL1 FOXO6 FOXP3 FREM1 FRMD5 FRMD6 FRZB FST FUT8 GADD45A GALNT6 GAP43 GATM GBP6 GCNT1 GCSAM GDF11 GFI1 GFRA1 GFRA3 GGH GIPC2 GJB2 GLI1 GLI2 GLT8D2 GNA14 GNAL GNAO1 GNB3 GNG2 GOLM1 GPHA2 GPR155 GPR173 GPR85 GPR87 GPX7 GREM2 GRHL1 GRIA3 GRIK5 GSDMC GZMA GZMH GZMM H2BC18 HAAO HABP2 HAPLN3 HAS2 HDC HES2 HES4 HHAT HHIPL1 HHLA2 HILPDA HLA-DOA HLA-DOB HMCN1 HMCN2 HOMER3 HOXC4 HOXD8 HOXD9 HPGDS HPSE2 HR HRC HRH1 HS6ST1 HS6ST2 HSD17B13 HSPA12A HSPB3 HTR2A HTRA1 IFI44 IFI44L IFNAR2 IGDCC4 IGF1 IGFBP2 IGFBP4 IGFBP7 IGFL1 IGFL2 IGLL5 IKZF2 IL11 IL13RA2 IL17RD IL1RN IL2RA IL2RB IL2RG IL33 IL7 INSYN1 IPCEF1 IRAG1 IRF4 ISLR ISLR2 ISM1 ISYNA1 ITGA11 ITGB7 ITGB8 ITGBL1 ITIH5 ITM2C ITPRIPL1 JAG2 JCHAIN JSRP1 KCND1 KCND3 KCNE4 KCNF1 KCNH2 KCNMA1 KCNMB2 KCNN3 KCNN4 KCP KCTD1 KDM5D KERA KIAA1755 KIF26B KIF3C KIF4A KIF5C KLHL13 KLHL25 KLHL4 KLK7 KLLN KRT1 KRT16 KRT17 LAG3 LAIR2 LAMP5 LAX1 LAYN LCK LDLRAD4 LEF1 LEFTY2 LGALS2 LGALS7 LGI2 LGR4 LGR6 LIF LIMD2 LINGO1 LITAF LOC102723996 LOXL1 LOXL2 LOXL3 LOXL4 LRFN5 LRRC15 LRRC17 LRRC4 LRRC49 LRRC4C LRRC55 LRRN1 LTB LTBP1 LTBP2 LTBP3 LURAP1 LUZP2 LXN LY9 LYPD1 LYPD2 LYPD3 MACROH2A2 MAP3K7CL MAP4K1 MAPK10 MARCHF4 MARCKSL1 MARK1 MASP1 MATN2 MCHR1 MDFI MDK MEDAG MEI1 MEIS3 MEOX1 METTL24 MEX3A MEX3B MFAP2 MGARP MGP MID1 MIXL1 MMP10 MMP11 MMP13 MMP16 MMP3 MMP7 MOXD1 MPP2 MPPED2 MS4A2 MTMR11 MTTP MX2 MXRA5 MYBL1 MYL4 MYMX MYOCD MYOM1 MYOZ3 MZB1 NAALADL2 NALCN NAP1L3 NBEA NCAM1 NCAPG NCAPH NCCRP1 NCS1 NDC80 NECTIN1 NELL2 NET1 NEURL1B NFATC2 NFATC4 NFE2L3 NFIB NGFR NHS NLGN2 NLGN3 NLGN4Y NLRP3 NMNAT2 NNAT NNMT NOVA1 NREP NRG2 NRIP2 NRIP3 NRXN2 NRXN3 NSG1 NT5E NTF3 NTN1 NTRK1 NTRK2 NUDT10 NUDT11 NUGGC OGN OLFM1 OLFML2B ORAI2 OSR2 P2RY10 P2RY6 P3H3 P4HA3 PABPC4L PAK3 PALMD PAMR1 PAPPA PARD6G PBLD PBXIP1 PCDH7 PCDHB10 PCP4 PCSK1N PCYOX1L PDCD1 PDE10A PDE1A PDE2A PDE3A PDE6G PDE7B PDE9A PDGFRL PDLIM3 PDLIM4 PDLIM7 PDZD4 PENK PFKP PGM2L1 PGM5 PHKG1 PHLDA1 PHLDB3 PHYHIP PI15 PIF1 PIK3R6 PIPOX PKIB PLA2G2D PLAU PLCB4 PLCD4 PLD4 PLEKHA4 PLEKHG6 PLN PLP1 PLPPR3 PLPPR4 PLVAP PLXDC1 PLXNA4 PMCH PMEPA1 PNCK PNMA1 PNOC PODNL1 PODXL2 POF1B POSTN POU2AF1 PPFIA2 PPIC PPM1J PPP1R12B PPP2R2B PRDM1 PRPS2 PRR5 PRRG3 PRRT1 PRRT2 PRRX1 PRRX2 PRSS12 PRSS2 PRTFDC1 PRUNE2 PSD3 PTCHD4 PTGDR PTGDS PTGER1 PTGER3 PTGES PTGFRN PTGS1 PTHLH PTN PTPN7 PTPRN2 RAB37 RAB6B RAB7B RAB9B RASAL1 RASD2 RASL11B RBM38 RBP1 RBP5 RCAN1 RCAN2 RCC2 RCOR2 REEP1 REEP2 RELB REM1 RET RFX2 RFX5 RGMA RGS1 RGS10 RGS13 RGS4 RHBDL2 RHEX RHOH RHOJ RNF150 ROBO1 ROR2 RUBCNL RUNDC3B RUNX1 RUNX2 S1PR3 SACK1D SAMD11 SBSPON SCAMP5 SCARA3 SCD5 SCG2 SCG5 SCN4B SCUBE3 SCX SELP SEPTIN5 SEPTIN6 SEPTIN9 SERPINE2 SERPINF1 SERPINI1 SERTAD4 SFRP1 SFRP2 SFRP4 SFRP5 SH2D1A SHF SHISAL1 SIDT1 SIRPG SIT1 SKAP1 SLAMF1 SLAMF7 SLAMF9 SLC16A2 SLC18A2 SLC22A17 SLC28A3 SLC29A4 SLC35F2 SLC45A3 SLC4A3 SLCO1C1 SLN SMO SMOC1 SMOC2 SMOX SMPX SNAI2 SNAP25 SNCAIP SOX15 SOX4 SP140 SPATA18 SPIB SPNS3 SPRR1B SRRM3 SRSF12 SSC5D SSPN ST6GAL1 ST6GAL2 ST8SIA1 STAB2 STAP1 STAT4 STEAP1 STK32B STMN1 STMN2 STMN3 STUM SUGCT SULF1 SULF2 SV2A SV2B SYNDIG1 SYNGR1 SYNGR3 SYNJ2 SYNPO2 SYT12 SYTL2 TAC1 TCEAL5 TCEAL7 TCF7 TDO2 TDP1 TENM4 TENT5C TESC TESPA1 TFAP2A THBS2 THBS3 THBS4 THPO THSD7B TIAM1 TIGIT TIMD4 TMEM117 TMEM121 TMEM130 TMEM132A TMEM132D TMEM14A TMEM150C TMEM156 TMEM158 TMEM176A TMEM176B TMEM217 TMEM229A TMEM229B TMEM35A TMEM45A TMEM59L TMEM98 TNC TNFAIP6 TNFRSF13B TNFRSF17 TNFRSF18 TNFRSF19 TNFRSF21 TNFRSF9 TNFSF13B TNN TNS4 TP63 TPBG TPSAB1 TRABD2B TRAF5 TRERF1 TRIL TRIM2 TRIM32 TRIM36 TRIM47 TRIM55 TRIM6 TRO TRPS1 TSHZ2 TSKU TSPAN11 TSPAN2 TSPAN33 TSPAN5 TSPAN8 TUB TUBA1A TUBB2B TVP23A TWIST1 UBASH3A UGCG UPK3A VANGL1 VANGL2 VASH2 VAT1L VCAM1 VGLL1 VOPP1 VPREB3 VSNL1 VWA7 VWCE WDR49 WDR86 WEE1 WIPF3 WNT10A WNT10B WNT5B WSCD2 XCL2 XG XIRP1 ZBP1 ZBTB32 ZCCHC18 ZMAT3 ZNF154 ZNF189 ZNF385D ZNF423 ZNF436 ZNF469 ZNF521 ZNF671 ZNF683 ZNF711 ZNF853

Column: bmjresp-2022-001391supp004.xlsx-MUG-Gene_Symbol
Genes (931): A4GALT ABCB1 ABCD2 ABTB3 ACAN ACTA2 ACTG2 ADAM12 ADAM23 ADAM28 ADAMTS14 ADAMTS16 ADAMTS5 ADAMTSL1 ADCY3 ADCY5 ADCYAP1 ADD2 ADGRA2 ADGRB2 ADGRG5 ADGRL3 ADRA2A AFAP1L2 AIM2 ALDH1A3 ALDH1B1 ALKAL1 AMPD1 AMTN ANGPTL2 ANGPTL6 ANK2 ANKMY2 ANKRD53 ANO1 ANO4 ANO5 ANTXR1 ANXA8 AOPEP APLNR APLP1 APOBEC3B APOBEC3D APOBEC3G APOBEC3H AR ARHGAP15 ARHGAP22 ARHGAP42 ARHGEF25 ASB2 ASB5 ASIC1 ASPHD2 ASPN ATAT1 ATP1A2 ATP1B2 ATP8B4 AZIN2 B4GALNT4 BAAT BACE2 BBS9 BCAS1 BCHE BCL11A BCL11B BDKRB2 BEND5 BEND6 BHLHE22 BICC1 BIRC7 BMAL2 BMERB1 BMP4 BMP7 BNC2 BOC BRINP3 BRSK1 BTLA BTN2A2 C12orf75 C17orf107 C1QTNF1 C1QTNF2 C1QTNF6 C1orf54 C3orf70 CA11 CABYR CACNB3 CAMK1G CAP2 CAPN11 CAPN5 CAPN6 CARD11 CASQ1 CASQ2 CBLN4 CCDC136 CCDC184 CCDC28B CCDC3 CCL11 CCL13 CCL17 CCL19 CCL21 CCL22 CCL4L2 CCL5 CCND2 CCR7 CCR8 CD163L1 CD1A CD1B CD1E CD2 CD200 CD207 CD209 CD24 CD27 CD276 CD28 CD3D CD3E CD5 CD6 CD70 CD79A CD79B CD8A CD8B CD96 CDCA7 CDH2 CDH3 CDH6 CDKN2A CDKN2C CEP68 CERCAM CFH CH25H CHN1 CHODL CHRD CHSY1 CIB2 CIITA CILP2 CITED1 CKAP2 CLC CLDN1 CLDN16 CLDN2 CLEC10A CLEC11A CLEC4F CLEC9A CLMB CLU CMA1 CNN1 CNPY4 CNTN1 COCH COL10A1 COL14A1 COL15A1 COL17A1 COL1A2 COL22A1 COL24A1 COL26A1 COL3A1 COL4A6 COL8A2 COL9A2 COMP CORO2B COXFA4L3 CP CPA3 CPA6 CPE CPNE5 CPT1C CPXM1 CPXM2 CR2 CRABP1 CRABP2 CREM CRISPLD1 CROT CSGALNACT1 CST1 CST2 CST5 CTHRC1 CTLA4 CTNNB1 CTSF CTSG CTSK CTSV CXCL12 CXCL14 CXCL9 CXCR3 CXCR6 CXXC5 CYGB CYP24A1 CYP27C1 CYSLTR1 DACT3 DAPP1 DCLK1 DEF6 DENND2B DEPDC7 DERL3 DES DGKA DIO2 DIPK1A DIRAS1 DIRAS3 DLG2 DLGAP5 DLX5 DNAJB5 DNAJC12 DNAJC22 DNM1 DOK5 DPEP1 DPYSL3 DRD5 DSCAML1 DTX1 DUSP19 DUSP4 DZIP1 EBF2 EBF3 EBF4 ECEL1 ECM2 EDA2R EDARADD EFCAB11 EFNA5 EFNB3 EGFL6 EGFLAM EGR3 EID3 ELFN1 ELK3 ELOVL2 ELOVL4 EMID1 ENAH ENAM ENC1 ENOX1 ENPP2 ENTPD1 ENTPD2 EPHA3 EPHB3 EPSTI1 ESR1 ESR2 EXTL1 EYA2 F12 F2RL2 FAIM2 FAM131B FAM13C FAM162B FAM169A FAM171B FAM43B FAM81A FAP FASLG FBLIM1 FBLN2 FBLN7 FBXL22 FBXO32 FCER1A FCGR2B FCRL5 FCRLA FCRLB FDCSP FERMT1 FGF1 FHL2 FLNC FMO1 FNDC1 FNDC4 FNDC5 FOXC1 FOXL1 FOXO6 FOXP3 FREM1 FRMD5 FRMD6 FRZB FST FUT8 GADD45A GALNT6 GAP43 GATM GBP6 GCNT1 GCSAM GDF11 GFI1 GFRA1 GFRA3 GGH GIPC2 GJB2 GLI1 GLI2 GLT8D2 GNA14 GNAL GNAO1 GNB3 GNG2 GOLM1 GPHA2 GPR155 GPR173 GPR85 GPR87 GPX7 GREM2 GRHL1 GRIA3 GRIK5 GSDMC GZMA GZMH GZMM H2BC18 HAAO HABP2 HAPLN3 HAS2 HDC HES2 HES4 HHAT HHIPL1 HHLA2 HILPDA HLA-DOA HLA-DOB HMCN1 HMCN2 HOMER3 HOXC4 HOXD8 HOXD9 HPGDS HPSE2 HR HRC HRH1 HS6ST1 HS6ST2 HSD17B13 HSPA12A HSPB3 HTR2A HTRA1 IFI44 IFI44L IFNAR2 IGDCC4 IGF1 IGFBP2 IGFBP4 IGFBP7 IGFL1 IGFL2 IGLL5 IKZF2 IL11 IL13RA2 IL17RD IL1RN IL2RA IL2RB IL2RG IL33 IL7 INSYN1 IPCEF1 IRAG1 IRF4 ISLR ISLR2 ISM1 ISYNA1 ITGA11 ITGB7 ITGB8 ITGBL1 ITIH5 ITM2C ITPRIPL1 JAG2 JCHAIN JSRP1 KCND1 KCND3 KCNE4 KCNF1 KCNH2 KCNMA1 KCNMB2 KCNN3 KCNN4 KCP KCTD1 KDM5D KERA KIAA1755 KIF26B KIF3C KIF4A KIF5C KLHL13 KLHL25 KLHL4 KLK7 KLLN KRT1 KRT16 KRT17 LAG3 LAIR2 LAMP5 LAX1 LAYN LCK LDLRAD4 LEF1 LEFTY2 LGALS2 LGALS7 LGI2 LGR4 LGR6 LIF LIMD2 LINGO1 LITAF LMF1 LOC102723996 LOXL1 LOXL2 LOXL3 LOXL4 LRFN5 LRRC15 LRRC17 LRRC4 LRRC49 LRRC4C LRRC55 LRRN1 LTB LTBP1 LTBP2 LTBP3 LURAP1 LUZP2 LXN LY9 LYPD1 LYPD2 LYPD3 MACROH2A2 MAP3K7CL MAP4K1 MAPK10 MARCKSL1 MARK1 MASP1 MATN2 MCHR1 MDFI MDK MEDAG MEI1 MEIS3 MEOX1 METTL24 MEX3A MEX3B MFAP2 MGARP MGP MID1 MIXL1 MMP10 MMP11 MMP13 MMP16 MMP3 MMP7 MOXD1 MPP2 MPPED2 MS4A2 MTMR11 MTTP MX2 MXRA5 MYBL1 MYL4 MYOCD MYOM1 MYOZ3 MZB1 NAALADL2 NALCN NAP1L3 NBEA NBL1 NCAM1 NCAPG NCAPH NCCRP1 NCS1 NDC80 NECTIN1 NELL2 NET1 NEURL1B NFATC2 NFATC4 NFE2L3 NFIB NGFR NHS NLGN2 NLGN3 NLGN4Y NLRP3 NMNAT2 NNAT NNMT NOVA1 NREP NRG2 NRIP2 NRIP3 NRXN2 NRXN3 NSG1 NT5E NTF3 NTN1 NTRK1 NTRK2 NUDT10 NUDT11 NUGGC OGN OLFM1 OLFML2B ORAI2 OSR2 P2RY10 P2RY6 P3H3 P4HA3 PABPC4L PAK3 PALMD PAMR1 PAPPA PARD6G PBLD PBXIP1 PCDH7 PCDHB10 PCP4 PCSK1N PCYOX1L PDCD1 PDE10A PDE1A PDE2A PDE3A PDE6G PDE7B PDE9A PDGFRL PDLIM3 PDLIM4 PDLIM7 PDZD4 PENK PFKP PGM2L1 PGM5 PHKG1 PHLDA1 PHLDB3 PHYHIP PI15 PIF1 PIK3R6 PIPOX PKIB PLA2G2D PLAU PLCB4 PLCD4 PLD4 PLEKHA4 PLEKHG6 PLN PLP1 PLPPR3 PLPPR4 PLVAP PLXDC1 PLXNA4 PMCH PMEPA1 PNCK PNMA1 PNOC PODNL1 PODXL2 POF1B POSTN POU2AF1 PPFIA2 PPIC PPM1J PPP1R12B PPP2R2B PRDM1 PRPS2 PRR5 PRRG3 PRRT1 PRRT2 PRRX1 PRRX2 PRSS12 PRSS2 PRTFDC1 PRUNE2 PSD3 PTCHD4 PTGDR PTGDS PTGER1 PTGER3 PTGES PTGFRN PTGS1 PTHLH PTN PTPN7 PTPRN2 RAB37 RAB6B RAB7B RAB9B RASAL1 RASD2 RASL11B RBM38 RBP1 RBP5 RCAN1 RCAN2 RCC2 RCOR2 REEP1 REEP2 RELB REM1 RET RFX2 RFX5 RGMA RGS1 RGS10 RGS13 RGS4 RHBDL2 RHEX RHOH RHOJ RNF150 ROBO1 ROR2 RUBCNL RUNDC3B RUNX1 RUNX2 S1PR3 SACK1D SAMD11 SBSPON SCAMP5 SCARA3 SCD5 SCG2 SCG5 SCN4B SCUBE3 SCX SELP SERPINE2 SERPINF1 SERPINI1 SERTAD4 SFRP1 SFRP2 SFRP4 SFRP5 SH2D1A SHF SHISAL1 SIDT1 SIRPG SIT1 SKAP1 SLAMF1 SLAMF7 SLAMF9 SLC16A2 SLC18A2 SLC22A17 SLC28A3 SLC29A4 SLC35F2 SLC45A3 SLC4A3 SLCO1C1 SLN SMO SMOC1 SMOC2 SMOX SMPX SNAI2 SNAP25 SNCAIP SOX15 SOX4 SP140 SPATA18 SPIB SPNS3 SPRR1B SRRM3 SRSF12 SSC5D SSPN ST6GAL1 ST6GAL2 ST8SIA1 STAB2 STAP1 STAT4 STEAP1 STK32B STMN1 STMN2 STMN3 STUM SUGCT SULF1 SULF2 SV2A SV2B SYNDIG1 SYNGR1 SYNGR3 SYNJ2 SYNPO2 SYT12 SYTL2 TAC1 TCEAL5 TCEAL7 TCF7 TDO2 TDP1 TENM4 TENT5C TESC TESPA1 TFAP2A THBS2 THBS3 THBS4 THPO THSD7B TIAM1 TIGIT TIMD4 TMEM117 TMEM121 TMEM130 TMEM132A TMEM132D TMEM14A TMEM150C TMEM156 TMEM158 TMEM176A TMEM176B TMEM217 TMEM229A TMEM229B TMEM35A TMEM45A TMEM59L TMEM98 TNC TNFAIP6 TNFRSF13B TNFRSF17 TNFRSF18 TNFRSF19 TNFRSF21 TNFRSF9 TNFSF13B TNN TNS4 TP63 TPBG TPSAB1 TRABD2B TRAF5 TRERF1 TRIL TRIM2 TRIM32 TRIM36 TRIM47 TRIM55 TRIM6 TRO TRPS1 TSHZ2 TSKU TSPAN11 TSPAN2 TSPAN33 TSPAN5 TSPAN8 TUB TUBA1A TUBB2B TVP23A TWIST1 UBASH3A UGCG UPK3A VANGL1 VANGL2 VASH2 VAT1L VCAM1 VGLL1 VOPP1 VPREB3 VSNL1 VWA7 VWCE WDR49 WDR86 WEE1 WIPF3 WNT10A WNT10B WNT5B WSCD2 XCL2 XG XIRP1 ZBP1 ZBTB32 ZCCHC18 ZMAT3 ZNF154 ZNF189 ZNF385D ZNF423 ZNF436 ZNF469 ZNF521 ZNF671 ZNF683 ZNF711 ZNF853

Column: bmjresp-2022-001391supp004.xlsx-PAG-Ensembl_ID
Genes (413): ADGB AGBL2 AGR2 AGR3 AK7 AK8 AKAP14 ALDH3B2 ANKFN1 ANKK1 ANKRD18B ANKRD65 ANXA8 AOC1 ARHGAP40 ARMC3 ARMH2 ARX B3GNT3 B4GALNT2 BAIAP3 BARX2 BBOX1 BEST4 BMPR1B BPIFA1 BPIFA2 BPIFB1 C11orf16 C15orf62 C1orf87 C21orf58 C22orf15 C22orf23 C4B C6 C6orf118 C6orf52 CACNG6 CAPN13 CAPNS2 CAPS CATIP CCDC13 CCDC17 CCDC170 CCDC187 CCDC33 CCDC60 CCDC74A CCDC74B CCDC78 CCDC81 CCL11 CCL7 CCNA1 CCNO CD164L2 CDH26 CDH3 CDHR3 CDHR4 CFAP100 CFAP119 CFAP126 CFAP144 CFAP157 CFAP184 CFAP20DC CFAP210 CFAP251 CFAP263 CFAP276 CFAP300 CFAP43 CFAP45 CFAP46 CFAP52 CFAP53 CFAP57 CFAP58 CFAP61 CFAP65 CFAP70 CFAP73 CFAP74 CFAP77 CFAP90 CFAP91 CFAP96 CHIT1 CHRDL2 CHST6 CIBAR2 CIMAP3 CIMIP1 CIMIP2B CIMIP2C CIMIP5 CKMT1A CKMT1B CLIC6 CLXN CNFN CNGA4 CNIH2 COL17A1 COL7A1 CP CRABP2 CRLF1 CRYM CTSE CTXN1 CWH43 CXCL1 CYP27C1 DAW1 DCDC1 DCDC2B DDIT4L DES DEUP1 DIO1 DLEC1 DLK2 DNAAF1 DNAAF3 DNAAF8 DNAH10 DNAH12 DNAH2 DNAH3 DNAH6 DNAH7 DNAH9 DNAI1 DNAI2 DNAI3 DNAI7 DNAJB13 DNAJC12 DNER DOC2A DRC1 DRC10 DRC11 DRC2 DRC3 DRC7 DSC3 DYDC2 DYNLT5 EFCAB12 EFCAB6 ELAPOR1 ENKUR ENTPD2 ENTPD3 EPN3 ERICH3 ERLN ERN2 ESPN EYA2 FABP6 FAIM2 FAM181A FAM227A FAM81B FANK1 FAT2 FBXO15 FCGBP FERMT1 FHAD1 FHOD3 FOXJ1 FUT2 GALNT14 GAS2L2 GGT6 GIPR GJB3 GJB4 GJB5 GLB1L2 GLB1L3 GPR87 GPX2 GRIN3B GSTA3 HHATL HHLA2 HOATZ HS6ST2 HYDIN IGFL1 IGFL2 IGSF9 IL5RA INHBB IQUB ITGB4 IVL KCNF1 KCNH3 KCNJ16 KCNRG KIAA2012 KIF19 KLHDC9 KLHL32 KLK10 KLK11 KLK12 KLK13 KLK14 KRT16 KRT17 KRT5 KRT6A LARGE2 LCA5L LCN2 LDLRAD1 LGALS7B LGSN LRRC10B LRRC23 LRRC4 LRRC43 LRRC46 LRRC51 LRRC56 LRRC71 LRRC73 LRRC74B LRRIQ1 LY6D LY6H MAK MAP3K19 MAPK15 MARCHF10 MAT1A MCIDAS MDH1B MEIG1 MGARP MMP1 MMP12 MMP13 MMP7 MORN5 MRLN MUC21 MUC4 MUC5B MUCL1 MYCBPAP NECTIN1 NECTIN4 NEK10 NEK5 NGEF NHLRC4 NIPAL4 NME5 NME9 NMNAT2 NSG1 ODAD1 ODAD2 ODAD3 ODAD4 OSCP1 OTX1 PACRG PAEP PAPPA2 PAX9 PCSK1 PIERCE1 PIH1D2 PLCH2 PLEKHG4B PLEKHS1 PLPP2 PPIL6 PPM1E PPP1R14C PRMT8 PROM1 PROM2 PRR18 PRR29 PTPRT PZP RAB36 RASSF6 REEP2 RHOV RIBC1 RIBC2 RIIAD1 ROPN1B ROPN1L RP1 RSPH1 RSPH10B RSPH10B2 RSPH14 RSPH4A RUNDC3B S100A2 SACK1A SAXO4 SCGB1A1 SCGB3A1 SCGB3A2 SERPIND1 SERPINI2 SIX4 SLC23A1 SLC44A4 SLC4A11 SLC4A5 SLC51A SLC52A1 SLC5A5 SLN SMIM22 SMKR1 SORCS2 SOWAHA SOX2 SPA17 SPACA9 SPAG17 SPAG6 SPAG8 SPATA18 SPDEF SPEF1 SPINK5 SPMIP6 SPP1 SPRR1B SPRR2D SPRR2F SPTBN2 SRCIN1 ST6GALNAC1 STK33 STMND1 STOX1 STRA6 SUSD4 SYT8 TACR1 TEKT1 TEKT2 TEKT3 TEKT4 TF TFAP2A TFAP2C TGM3 TMEM190 TMEM212 TMEM231 TMEM270 TMEM40 TMEM45A TMEM59L TMPRSS4 TNS4 TP53AIP1 TP63 TP73 TPPP3 TRIM17 TRIM29 TRIM55 TRPV4 TSNAXIP1 TSPAN1 TTC16 TTC29 TTLL10 TTLL6 TTLL9 UBXN10 UCN2 UGT1A6 USP2 VSTM2L VTCN1 VWA3A VWA3B VWA7 VWCE WDR38 WDR54 WDR93 WFDC2 WNK2 WNT4 ZBBX ZMYND10 ZMYND12 ZSCAN4

Column: bmjresp-2022-001391supp004.xlsx-PAG-Gene_Symbol
Genes (413): ADGB AGBL2 AGR2 AGR3 AK7 AK8 AKAP14 ALDH3B2 ANKFN1 ANKK1 ANKRD18B ANKRD65 ANXA8 AOC1 ARHGAP40 ARMC3 ARMH2 ARX B3GNT3 B4GALNT2 BAIAP3 BARX2 BBOX1 BEST4 BMPR1B BPIFA1 BPIFA2 BPIFB1 C11orf16 C15orf62 C1orf87 C21orf58 C22orf15 C22orf23 C2orf81 C4B C6 C6orf118 C6orf52 CACNG6 CAPN13 CAPNS2 CAPS CATIP CCDC13 CCDC17 CCDC170 CCDC187 CCDC33 CCDC60 CCDC74A CCDC74B CCDC78 CCDC81 CCL11 CCL7 CCNA1 CCNO CD164L2 CDH26 CDH3 CDHR3 CDHR4 CFAP100 CFAP119 CFAP126 CFAP144 CFAP157 CFAP184 CFAP20DC CFAP210 CFAP251 CFAP263 CFAP276 CFAP300 CFAP43 CFAP45 CFAP46 CFAP52 CFAP53 CFAP57 CFAP58 CFAP61 CFAP65 CFAP70 CFAP73 CFAP74 CFAP77 CFAP90 CFAP91 CFAP96 CHIT1 CHRDL2 CHST6 CIBAR2 CIMAP3 CIMIP1 CIMIP2B CIMIP2C CIMIP5 CKMT1A CKMT1B CLIC6 CLXN CNFN CNGA4 CNIH2 COL17A1 COL7A1 CP CRABP2 CRLF1 CRYM CTSE CTXN1 CWH43 CXCL1 CYP27C1 DAW1 DCDC1 DCDC2B DDIT4L DES DEUP1 DIO1 DLEC1 DLK2 DNAAF1 DNAAF3 DNAAF8 DNAH10 DNAH12 DNAH2 DNAH3 DNAH6 DNAH7 DNAH9 DNAI1 DNAI2 DNAI3 DNAI7 DNAJB13 DNAJC12 DNER DOC2A DRC1 DRC10 DRC11 DRC2 DRC3 DRC7 DSC3 DYDC2 DYNLT5 EFCAB12 EFCAB6 ELAPOR1 ENKUR ENTPD2 ENTPD3 EPN3 ERICH3 ERLN ERN2 ESPN EYA2 FABP6 FAIM2 FAM181A FAM227A FAM81B FANK1 FAT2 FBXO15 FCGBP FERMT1 FHAD1 FHOD3 FOXJ1 FUT2 GALNT14 GAS2L2 GGT6 GIPR GJB3 GJB4 GJB5 GLB1L2 GLB1L3 GPR87 GPX2 GRIN3B GSTA3 HHATL HHLA2 HOATZ HS6ST2 HYDIN IGFL1 IGFL2 IGSF9 IL5RA INHBB IQUB ITGB4 IVL KCNF1 KCNH3 KCNJ16 KCNRG KIAA2012 KIF19 KLHDC9 KLHL32 KLK10 KLK11 KLK12 KLK13 KLK14 KRT16 KRT17 KRT5 KRT6A LARGE2 LCA5L LCN2 LDLRAD1 LGALS7B LGSN LRRC10B LRRC23 LRRC4 LRRC43 LRRC46 LRRC56 LRRC71 LRRC73 LRRC74B LRRIQ1 LRTOMT LY6D LY6H MAK MAP3K19 MAPK15 MAT1A MCIDAS MDH1B MEIG1 MGARP MMP1 MMP12 MMP13 MMP7 MORN5 MRLN MUC21 MUC4 MUC5B MUCL1 MYCBPAP NECTIN1 NECTIN4 NEK10 NEK5 NGEF NHLRC4 NIPAL4 NME5 NME9 NMNAT2 NSG1 ODAD1 ODAD2 ODAD3 ODAD4 OSCP1 OTX1 PACRG PAEP PAPPA2 PAX9 PCSK1 PIERCE1 PIH1D2 PLCH2 PLEKHG4B PLEKHS1 PLPP2 PPIL6 PPM1E PPP1R14C PRMT8 PROM1 PROM2 PRR18 PRR29 PTPRT PZP RAB36 RASSF6 REEP2 RHOV RIBC1 RIBC2 RIIAD1 ROPN1B ROPN1L RP1 RSPH1 RSPH10B RSPH10B2 RSPH14 RSPH4A RUNDC3B S100A2 SACK1A SAXO4 SCGB1A1 SCGB3A1 SCGB3A2 SERPIND1 SERPINI2 SIX4 SLC23A1 SLC44A4 SLC4A11 SLC4A5 SLC51A SLC52A1 SLC5A5 SLN SMIM22 SMKR1 SORCS2 SOWAHA SOX2 SPA17 SPACA9 SPAG17 SPAG6 SPAG8 SPATA18 SPDEF SPEF1 SPINK5 SPMIP6 SPP1 SPRR1B SPRR2D SPRR2F SPTBN2 SRCIN1 ST6GALNAC1 STK33 STMND1 STOX1 STRA6 SUSD4 SYT8 TACR1 TEKT1 TEKT2 TEKT3 TEKT4 TF TFAP2A TFAP2C TGM3 TMEM190 TMEM212 TMEM231 TMEM270 TMEM40 TMEM45A TMEM59L TMPRSS4 TNS4 TP53AIP1 TP63 TP73 TPPP3 TRIM17 TRIM29 TRIM55 TRPV4 TSNAXIP1 TSPAN1 TTC16 TTC29 TTLL10 TTLL6 TTLL9 UBXN10 UCN2 UGT1A6 USP2 VSTM2L VTCN1 VWA3A VWA3B VWA7 VWCE WDR38 WDR54 WDR93 WFDC2 WNK2 WNT4 ZBBX ZMYND10 ZMYND12 ZSCAN4

Column: bmjresp-2022-001391supp004.xlsx-CAG-Ensembl_ID
Genes (84): ADGRG2 ANGPT1 ANO3 ANO4 BAALC BGN C18orf54 CCN3 CD101 CD93 CDH19 CETP COL4A1 CORIN CX3CR1 CXCL10 CXCL9 DKK2 DOK6 ELN EYA4 F2R FAM171A2 FAT3 FCRL6 FHL5 FMO3 FOXS1 FRMD4A GABRB2 GBP1 GPR137C GUCY1A2 GZMH HBA2 HEG1 HTR2B IL32 INSC ITGBL1 JAM3 KANK4 KCNK17 LEFTY2 LTBP2 LUZP2 LYZ MASP1 MEST MFAP5 MOGAT1 NALCN NCAM2 NEURL3 NOX4 NRK NTNG2 P2RY14 PCDH17 PCDH18 PIEZO2 PLSCR4 PTN PXDN RAB39B ROBO2 RSAD2 S100A3 SAMD14 SCG2 SEMA3A SEMA5A SEMA7A SFRP4 SGIP1 SHISA3 SPARC TBX5 TMEM130 TNR TSPAN12 VEGFC WNT2B ZEB1

Column: bmjresp-2022-001391supp004.xlsx-CAG-Gene_Symbol
Genes (83): ADGRG2 ANGPT1 ANO3 ANO4 BAALC BGN C18orf54 CD101 CD93 CDH19 CETP COL4A1 CORIN CX3CR1 CXCL10 CXCL9 DKK2 DOK6 ELN EYA4 F2R FAM171A2 FAT3 FCRL6 FHL5 FMO3 FOXS1 FRMD4A GABRB2 GBP1 GPR137C GUCY1A2 GZMH HBA2 HEG1 HTR2B IL32 INSC ITGBL1 JAM3 KANK4 KCNK17 LEFTY2 LTBP2 LUZP2 LYZ MASP1 MEST MFAP5 MOGAT1 NALCN NCAM2 NEURL3 NOX4 NRK NTNG2 P2RY14 PCDH17 PCDH18 PIEZO2 PLSCR4 PTN PXDN RAB39B ROBO2 RSAD2 S100A3 SAMD14 SCG2 SEMA3A SEMA5A SEMA7A SFRP4 SGIP1 SHISA3 SPARC TBX5 TMEM130 TNR TSPAN12 VEGFC WNT2B ZEB1
